Paper: PMC3914523
Source: Rummagene, which extracts columns of genes from supplementary tables. Genes are given as human symbols even where the study used another organism, and not in the table's order.

Column: emmm0005-1804-sd7.xls-Top_130_ST-GMP_gene_set-Unnamed_1
Genes (60): FSCN2, HRH4, GADD45G, GPC4, PM20D1, NAALAD2, POU2AF3, SBSPON, CYP2D6, UGT8, VSIG4, GASK1B, PALMD, CCNB1IP1, CREB3L1, CCM2L, MPV17L, FGGY, PAX8, CNNM1, ARHGEF26, PCDHB12, CCDC157, PCDHB11, RRAGD, ADAMTS9, TBR1, RBFOX1, SEC16B, GRM6, HS6ST2, NHLRC4, RPRM, IGDCC4, TSACC, EPCIP, ALS2CL, DNAI3, BNIPL, PRRT3, TTC39A, CFAP44, SLC9A2, KIF6, LMOD2, NREP, ARHGEF9, NHSL3, C8G, RUNX1T1, CAPN11, DORIP1, IRF6, CLDN7, NDRG4, FAM13A, TMEM117, PLSCR4, MTUS2, CAPN6

Column: emmm0005-1804-sd7.xls-Top_130_L-GMP_gene_set-Unnamed_1
Genes (84): ARHGEF9, VIPR1, ECRG4, CREG2, PLEKHH3, TRIM55, MAGI1, RAB9B, GRHL3, MMP14, NXPH4, CA11, CACHD1, FAM78B, ZNF112, HDAC11, OOEP, RNASE2, HIC1, CCM2L, TMEM239, STK32B, OR1D2, SEMA3G, CSDC2, IZUMO1, CADM2, THEM6, TERT, RAB3C, ARHGEF25, GAREM2, VILL, NRK, OTUD3, RNASE3, GC, SMAGP, KSR2, TNNI2, IRS1, CKB, BTN1A1, C20orf141, CCDC157, TACR1, MREG, TSACC, COL16A1, KLHDC8B, RRS1, DUOX2, LRRC23, MDGA2, PCDH17, CLMN, ZFYVE28, CNGA1, ACTL10, IQSEC3, CMTM4, PHF1, NRXN3, AQP3, KIF27, ACOX2, MYO1A, NR2E1, GPC4, CDX2, SPHKAP, MYT1L, DSC1, SPMAP1, CYP2U1, AVPR1B, ARHGAP27, ADHFE1, ZNF285, SEMA6D, OLFML2A, SLC5A9, STRC, EPHA2
